Gene lists read by software from the paper's tables and supplementary files (Rummagene). Names were converted to human gene symbols, whatever the organism studied; row order is not kept.

Genes (6): CLDN2, KCNE5, PAGE4, S100G, SLC6A14, SOX3
Column: 305.nxml--Tissue
Caption: X-linked DEGs (PAGE4, S100G, SOX3, KCNE5, CLDN2, DUSP21, LOC105610402, and SLC6A14) were summarized in **Table 2**  Differentially expressed X-linked genes by tissues of ovine fetuses from mothers under control, overfed and restricted nutrition treatmentsBrainS100GSOX3KCNE5PAGE4CLDN2LOC105610402SLC6A14

Paper: PMC6325915
